Source: Rummagene, which extracts columns of genes from supplementary tables. Genes are given as human symbols even where the study used another organism, and not in the table's order.

Genes (6): DNMT3A, EZH2, KIT, SF3B1, SRSF2, TP53
Column: 41408_2026_1560_MOESM1_ESM.pdf-2-ASXL1

Paper: PMC13642296
